Source: Rummagene, which extracts columns of genes from supplementary tables. Genes are given as human symbols even where the study used another organism, and not in the table's order.

Genes (9): CCNB1, CCNB2, CCND1, CDK1, CIT, GAPDH, MDM2, ROCK1, TP53
Column: ijo-57-03-0767.nxml--Primer_name
Caption: the relevant transcripts were analyzed by RT-qPCR, and the primer sequences are listed in **Table I**  RT-qPCR primer sequenceshsa_circRNA_103758hsa_circRNA_404289hsa_circRNA_000758hsa_circRNA_0006473miR-19b-3pCITCDK1CCND1CCNB1CCNB2P53MLC2MDM2ROCK1U6GAPDH

Paper: PMC7384843
